Paper: PMC8157282
Gene lists read by software from the paper's tables and supplementary files (Rummagene). Names were converted to human gene symbols, whatever the organism studied; row order is not kept.

Column: metabolites-11-00322.nxml--Gene_Name
Caption: at 72 °C for 60 s. Samples and standards were run in triplicate. Primers (**Table 1**)  Primers usedActinACAA1ACOX1CPT1ADGAT1DRP1EHHADHtRNA-Leu
Genes (5): ACAA1 ACOX1 CPT1A DGAT1 EHHADH
